Paper: PMC12830906
Gene lists read by software from the paper's tables and supplementary files (Rummagene). Names were converted to human gene symbols, whatever the organism studied; row order is not kept.

Column: 41598_2025_33095_MOESM2_ESM.docx-0-Supplementary_Table_2_Heterogeneity_and_pleiotropy_analysis_of_causal_relationships_between_17_plasma_proteins_and_outcomes_related_to_Cataract_1; 41598_2025_33095_MOESM3_ESM.docx-0-Supplementary_Table_3_Heterogeneity_and_pleiotropy_analysis_of_causal_relationships_between_Cataract_and_outcomes_related_to_18_plasma_proteins_1
Genes (17): ARHGEF10, ARHGEF2, ARID1A, CD79B, COX7A1, CRYGD, DNASE1L2, EEF2K, FAM171A1, GLT8D1, ILF3, LRP1B, LRRTM1, MXRA7, PPY, SPAG11B, ZHX3
